Paper: PMC11772478
Gene lists read by software from the paper's tables and supplementary files (Rummagene). Names were converted to human gene symbols, whatever the organism studied; row order is not kept.

Column: Data_Sheet_1.xlsx-Table_S3-Unnamed_6
Genes (5): PLXND1, EXO1, NOTCH1, COL6A3, ABCC6

Column: Data_Sheet_1.xlsx-Table_S8-Unnamed_1
Genes (1001): MAP7D3, PCDH20, TEPSIN, NCOR1, GDF6, ARHGEF10L, GPHN, RSPO1, DTX2, NCBP3, SLC7A14, EDNRB, FOXO4, CALCR, RNF157, ROR2, WDPCP, BTBD17, DEF6, GLRA1, BRINP1, ASCC2, ZFYVE26, GRB10, NKD1, NR4A3, LMNB1, RETSAT, GALNT15, CD24, LMOD3, HES2, ADAMTS17, TP53BP2, PXDC1, DLG3, TGFBI, LOXL1, MPC1L, PTPRR, LRRC58, DROSHA, TOM1, KCNJ2, TMEM98, SAYSD1, PRELP, RTN4R, CRYAB, SRL, NR2E1, SLC6A1, BAALC, SCAMP4, MLC1, AFAP1L2, PLEKHA2, THOC1, LONRF2, ADRA1B, CIP2A, ARSD, ADCYAP1, CHST15, ENPP2, BRCC3, STON1, RB1, SNX7, KCTD20, STAMBP, JCAD, MMP9, REEP6, FNDC11, CLEC19A, ST8SIA5, STYK1, L3MBTL3, MATN3, NRG1, F3, OFD1, SLC46A3, HIVEP1, OSMR, SOCS4, SYNGR2, GPC5, TICAM1, GLS2, WDR12, VPS26C, PECAM1, FLVCR2, DEK, PARP6, MDFI, OGFRL1, UNC5C, KCNJ15, TNNI3K, SUSD5, CTSV, NSMF, NR2F2, EHD4, KLHL34, DUSP26, TMC7, RDH10, TSKU, CCNA1, WNT16, DNAJC6, RAB31, ATP6AP1, B3GALT6, GDA, GPBP1L1, ZFP36L1, CLDN11, FBXO32, GPATCH1, FAM53A, TFPI2, DRAM2, OXTR, RAB11FIP3, TGS1, ACOX2, RMDN1, MXI1, ITGA11, PKN3, CEP112, EOMES, NCS1, TP53BP1, BACE2, EGF, ARC, VPS39, CTIF, GRM5, KATNAL1, GMDS, TFAP2A, HSPB2, CAMK1D, BCL2L13, TYRP1, RSPO2, DNAL4, AIF1L, ANKRD28, SBSPON, SH3TC2, MSH2, CAV1, CLMP, MAPRE2, HYAL2, KDF1, ZHX2, BOC, SEMA3D, EPHA2, TEK, VCAM1, COL4A3, NDEL1, TMPPE, SLC24A5, TNFRSF11B, SLC13A3, TACC2, HADHB, FNDC3A, TH, PGF, KANK1, G3BP1, COL10A1, STRADA, DYNC2I1, NDOR1, ANGPTL4, MEGF6, TMEM196, RHOB, TMEM63C, FAM107B, GFRA4, MYOM2, GYS2, GRM1, CPM, OMG, PLSCR5, TSPAN2, GPATCH11, MOB3B, KAZN, KCNMA1, SLC19A2, MAPK10, SINHCAF, GPR137B, MTNR1B, FDXACB1, HIP1, RIPOR2, KIAA1614, OPN4, RFX7, CLDN19, GPR50, PHTF1, FGF19, THBS4, SLC25A48, MAFK, MFGE8, HADHA, B3GAT1, CHRNA3, ADAMTS14, UBOX5, DUSP7, FGF2, LONRF1, UTS2R, LMBR1L, SULT1B1, CMTM6, TBR1, WNT7A, CRTAP, BCAS1, IGFBP2, MDGA2, DOCK1, NME3, PRSS23, MARCKSL1, SLC2A8, GAD2, CSRNP1, CMIP, HYCC1, SFRP4, HMG20A, DHRS7, GNAT1, ADAMTS15, IL1R1, PARPBP, NR4A1, USP35, CLEC3A, KCNQ3, ABCD4, CLCA2, WTIP, SPIRE1, MIDN, KCNN1, IMMP2L, ELOVL1, CHST6, RAB26, MREG, PLPP5, SCG2, LONRF3, SERPINE2, SMIM18, PHETA2, NEDD9, MAP4K5, THAP4, PRSS56, NIBAN1, TMEM179, LRIT2, SFRP1, CREM, HTR7, C6orf58, DUSP4, PLEKHO1, RND3, CC2D2A, CNTN2, ALKBH8, ALDH2, PADI3, CEBPA, NKX2-2, NKRF, MST1, PHF19, ABHD2, DIRAS1, GAL3ST2, CNP, PDE5A, BCAN, SPNS2, NCAPD3, ST6GALNAC5, ENPEP, ACOT12, PLTP, JAM3, BDH2, BLTP3B, MED26, NKAIN4, NUAK1, DCP1A, FAM13A, TMEM126A, CA7, DHX36, CADPS2, NAB1, TMEM171, ADAMTS8, LPCAT3, P4HA3, TNFRSF10B, BEND7, PRKD1, VIP, MAN1C1, DZANK1, BACH2, MYD88, ITGB3, ITGB8, CLN5, SLC25A15, KCTD6, RLF, GLUD2, PON1, BTBD10, SFXN3, USH1G, NPAS2, HBP1, AGTRAP, ANO5, PHF21B, SNTB2, FAM171A1, CNTF, KCNA4, SIK2, MED20, CHN2, TOGARAM2, ADORA2B, ID4, CDH22, PACSIN3, PRODH, ILDR2, CDHR1, FCHSD2, ASB2, ACP2, RAB3B, TLCD2, SGSM2, FRMPD3, MLANA, PIGM, CWC25, RCAN2, ASB5, PROSER2, LRSAM1, GCG, CCR5, STOX2, RPP25, DDX5, CSGALNACT1, DSCAM, EFNB2, FZD5, LARGE2, UMODL1, BAZ1A, SAMSN1, PIK3CD, SLC2A12, PDE8A, MSN, SNRK, FAM78A, SIGMAR1, KLF5, IGSF3, ITGB4, COQ8A, TIMP3, CAMK2G, DEGS2, ERO1A, MYO1B, BTG2, HDAC1, PLP1, CHRNB3, CBARP, PRKCH, ALKAL2, DHTKD1, ESYT3, FER1L6, HOMER1, NRN1, RGS4, PIM3, SCD5, STK32B, CD99, GPR139, LONP1, PODXL, FREM1, RBM20, SYDE2, PIK3C2G, PRKAA2, SLC45A2, ANGPTL1, TRAF6, ARHGAP42, CA8, LMBR1, GDF11, FERMT2, DEPTOR, NLRX1, HS3ST3B1, CLMN, NANOS1, DUSP6, EPAS1, DDX31, TENT5D, CDCA2, NAB2, CHRD, TPK1, EGR1, TUB, SLC16A9, DRD1, RAB40C, FHL3, CTNNB1, CLCN2, BEND4, PLA2G6, PIGU, GLRA2, VANGL1, MAFA, ELL, GNB4, HAVCR1, LRTM1, LRP3, RNF145, PRCP, SWAP70, GRAMD1B, ANKRD6, FOS, DTL, KDM4B, ST6GAL2, KCNK18, TMLHE, PDE10A, FOXO1, LIPA, VSX1, SLC60A1, KCNIP2, EPB41L1, MEGF10, TMEM109, CDK2, FAM13C, PSMG4, EPYC, CFAP44, CDKN2C, ACAN, UBE2B, HAPLN2, CFC1, BBS2, FOSL2, SLC44A3, GABRR3, WASHC2C, OPRD1, WLS, IFRD1, MAST4, MAGI3, SHTN1, KLHDC7A, TBL1XR1, BDNF, ETV5, CXCR4, WNT7B, LYPD6B, KLHL21, TMEM86A, CPT1A, POLB, MFSD2B, SLC29A4, NTN4, DCTN1, RGS14, RELT, PLAT, TNFRSF1B, SYNPO2, C4orf46, OTUD7B, MTCL1, KHDC4, FILIP1, SPON1, SRP68, FBXO38, PRRG3, OTOF, TMEM14C, CCBE1, LRP5, SHISA2, PPP1R1C, SOX13, NUMB, HHLA2, RASSF3, RELL1, GPR17, TLL2, EYA3, NEK6, ANTKMT, DENR, PHLDA1, CPZ, KPNA6, FSHR, CDH5, CXCL12, CDCP1, TADA1, PDE4B, ETNPPL, C15orf61, ATG14, GALNT17, CHRM2, MYO10, SGK1, SOX10, CHD7, ELOVL7, FRMPD2, GSDME, GYPC, KREMEN1, HSD17B2, JAKMIP3, FRMD4A, ALK, LEF1, INPP5K, CACNG2, NRIP3, WNT9A, ISY1, GPR19, CREB3L1, ANKRD55, SACK1G, PITPNM2, ARHGEF6, RGS22, MYO7A, KCTD21, MFRP, SLC36A4, DIO2, MOV10, TNFSF10, POLRMT, PLEKHB1, CHRNA4, ADGRL4, GXYLT2, PGCKA1, NTRK1, IGFBP7, AMIGO2, KBTBD2, TNFAIP6, SPR, NDST1, USP22, GJC3, NPM3, FBLN2, LNX1, NUP188, EXT1, DGKG, RASA3, KLF15, PAM, SLC5A6, SLC16A2, ENTPD1, COL4A4, SNRPA1, HIF1A, ELOVL5, KIFC3, PDZK1, IP6K1, MYB, GNLY, SVIP, GALNT10, TRIM24, NAA60, SENP2, ABR, USP53, BCLAF1, ZCCHC24, INHBA, SLC5A11, PRLHR, SGSM1, MTHFS, KIT, HMOX1, PAOX, RGS6, INPP5E, MYBPC1, PPARD, PROK2, ITSN2, PGM5, POLG2, PPIL2, LIMA1, SPARCL1, SLC25A6, HDAC9, PDE1B, KLF11, DLL4, MIS18A, DLST, MANSC1, CACNA1G, STK32C, ATP9A, SPRY4, MAP2K3, IGSF11, JMJD1C, TNR, TRABD, LCORL, ARK2C, NOL12, FST, TWF2, SIRT5, TOMM7, SLCO1B1, COL8A2, IQSEC3, SPG11, AGA, NGFR, SMCO4, MYADML2, MGLL, CD151, TES, CBY2, DCAF1, BMP4, SUV39H2, TLCD1, CCDC50, PAICS, TOGARAM1, SLC35F4, EMP2, LOX, ABTB1, GNB1L, PDE1C, LRFN3, TNNI1, AMOTL1, MYH15, FNBP1L, HHEX, PPP2R5D, NAALAD2, LHX2, LNP1, STXBP4, C1S, KLHL25, HSD17B3, RFC4, ASB18, ANTXR1, SLC8A3, FAM76A, ST6GAL1, KCNA3, CX3CL1, ARL4C, HMGCLL1, RASD1, CHGB, CRNN, UTS2B, CDC7, IRF6, NOG, SMAD3, GLB1, KCNK9, CALCA, PRSS35, BOK, CCDC125, SESN1, CABIN1, CDKN1A, IL1RAP, CCDC80, TRIB2, GRM2, GOT2, TOB1, SEMA3B, PLS3, FGFR2, SHROOM3, SRPX, MAFF, PMAIP1, HVCN1, PTPRN, RBM15B, MIEF2, GALNT9, ZC3H3, GCNT1, SETD5, NUAK2, ADGRD2, GALNT14, SLC25A47, STARD5, MIDEAS, ESCO1, RHOBTB1, ARHGEF3, RGS16, EGR4, CNST, KCNAB1, RGL1, PEX5L, CDH20, AGPAT4, OXT, MBP, CALN1, SHC4, MSTN, AGT, CACNA1D, SDC2, MLEC, CDH7, HP1BP3, NQO1, FAM3C, SPRY3, DSE, ZC3H18, COL9A3, FYB1, FLNB, METTL5, ARID5B, GLCE, TBX21, PHF12, CCNL1, FBXO7, FIBIN, ADAM19, VAMP1, DCLK1, TENT5A, ATP6V1C2, CHRDL1, RARA, CYP27A1, PAQR7, TIPARP, CLIC3, UGT8, ZNF276, TBX20, IL10RB, RDH5, FGF4, TOR4A, SLC66A3, CASQ2, GLDC, DYRK3, TBC1D8, ARHGAP31, MAFG, VSTM4, STK36, CAPN5, TMEM184A, LNX2, RGS3, TFEC, GPRC5C, BMP2, SYT13, CLIC4, COL14A1, AP4E1, RGL2, FOXK1, CCDC71L, ENHO, PCSK1, TBXT, COL4A6, CA5B, YPEL2, WIPI1, HERPUD1, LDHB, ABCB11, CORO2B, MCRIP2, PDLIM5, TMEM129, GLI2, PDGFC, TRABD2A, APELA, ECEL1, NRSN2, MFAP3L, PHACTR1, DAG1, SCN3B, OTUD7A, THBS2, ITGA6, ADCY8, EGLN3, ARHGEF28, ADAMTS2, ERAL1, NOS1, GALM, CSF1R, ISYNA1, PDGFD, NHERF4, THRAP3, TMEM120A, NHLH1, SLC6A17, DUT, ZBTB40, GDPD4, RNF43, DACT2, COL8A1, SESN2, HDAC4, SIK1, PAK6, PDE3A, ADGRG6, SLC7A10, SH3BP5, GALNT12, SIN3B, HKDC1, R3HDM2, DMAP1, ANLN, FABP9, GPR162, PDE4DIP, PAPLN, NTS, SGIP1, ZDHHC20, PTPRE, NEUROG2, DAB2, PTGFR, NRSN1, OCA2, EHMT1, P3H2, ZER1, RASSF5, MND1, ANXA5, RNPS1, HIC1, MMP17, KLHL23, EDC4, RBM6, CACNG3, PRICKLE2, PPM1J, SH2B2, RANBP9, PLCXD3, PTPDC1, KATNB1, RSPH3, MAP3K2, RAD51B, GLCCI1, GSG1L, CRISPLD1, GFPT1, SPRED1, LRRC55, SH3BP2, KLHL3, GSAP, TRIL, GRM3, SMOX, LPAR1, F2RL1, TMEM125, RAD54L2, SOWAHA, SSTR3, ITGA8, MLLT6, MORC1, RHPN2, PRAG1, MYRF, YPEL4, SLC38A11, RHO, RHOBTB2, OSBPL1A, SLMAP

Column: Data_Sheet_1.xlsx-Table_S10-Supplementary_table_10_Genes_retrieved_from_GWAS_Catalogue_as_implicated_in_refractive_error_in_GWA_studies
Genes (449): GNAS, CACNA2D3, CDH13, TNIP1, CDKN3, PKD1L2, DNAJC5B, PZP, PARP8, DENND3, SFRP4, MPPE1, ALDH7A1, ZNF397, MAPRE2, CAPZA2, DLGAP2, TGFBR1, FHIT, LRPPRC, LRMDA, TRPM3, CDCA3, FXYD2, TNPO3, PTPRR, DLG2, NPLOC4, CFAP299, SPSB2, TMEM98, TJP2, API5, MED1, NRG3, GRAMD2B, METAP1D, CUBN, IGSF9B, GRM3, ROS1, KLHL1, SLC14A2, PLPPR5, KDM4C, RBM19, GJD2, ARID1B, LZTS1, NUDCD1, ARHGAP22, HHAT, NFASC, OR2G6, NT5DC1, RCE1, ALDH1A2, AP1B1, IRAK1BP1, NCOA2, GLG1, XKR4, CHD4, POLR2M, DEF8, RNF144A, CTNNB1, ADRA2C, CDKN2AIP, EGR3, OLA1, BTBD17, PCCA, ADGRG2, THRB, DNAJB12, SLC25A12, ZNF285, GATA4, POLR3B, PCBP3, GALNT15, CAGE1, RFWD3, CARMIL2, CNTNAP4, ANTXR2, IFNGR2, CNTNAP5, LRRC4C, PTK2, ZEB2, SNCAIP, ERGIC1, KCNMB2, DRD1, MCF2L2, LIPA, SACK1F, RTN1, TSHZ3, ENOX1, GRAP2, ERI1, PAG1, TRIM25, FCRL5, FYB1, KCNQ5, TMEM229B, AJAP1, ASNS, UBE3C, AGMO, VIPR2, BMP6, GPR35, KIRREL1, MVB12B, IFIT1, GRM7, BMP3, PGBD2, MFSD2A, IPPK, ORMDL2, PPFIBP1, MYO5B, ANKS1B, TMEM68, GPR101, RASGRF1, TOP6BL, MTHFD1L, OR2J2, BAALC, PDE3A, SUMF1, RGR, KCNA4, FGF5, GPC6, VGLL2, DYNC2I1, ECEL1, KIAA1328, BCAS3, NRIP1, PIP4K2A, CPSF2, TIAM1, SH3BP4, SIX3, BLNK, ZNF92, GRIA4, CNTN5, AMOTL2, CDRT15, SOBP, EXOC6B, ANO3, HIVEP3, DPT, SLC24A3, FAM13A, SAMD5, AQP12B, SGK3, PML, COL11A1, SV2B, DOCK9, PRB4, SSR1, SHISA6, ZNF536, ADCY5, MGAT4C, C17orf67, SPTBN1, AP1M1, DYSF, PDHA1, BPIFA2, KLF9, GPR142, SUPT4H1, ZNF366, SRSF11, ALKAL2, TRPC4, IRX1, TACC2, FRAS1, ANKLE2, CLU, USP43, MYO1D, C8orf44-SGK3, RD3L, IL22, CLEC10A, FBN1, AKAP13, PRTN3, GTF2F2, SYN3, ASPA, CD34, ADAMTS16, COL6A1, PYM1, RNLS, C10orf90, ARID2, SLC30A10, RPS6KA2, UBN1, CAPN9, GRIN2B, POLR2A, VPS13B, SCN11A, OPRK1, MFAP5, SPATA19, TRHR, DHX15, BMP2, BACH1, ZNF385B, SCML4, GRAMD1B, PIGZ, MELTF, ZC3H11B, SLC16A1, HAT1, CRIPT, MAPK8, ZSCAN12, SLC24A2, ANXA6, CTNND2, PNPLA8, ZBTB38, RNF135, SEPTIN9, PPP1R3B, WNT7B, PLCH1, TFAP2B, PTPRN2, SLC35D1, TCF7L2, GABRR3, DPF3, PYGO1, TBXT, DMAC1, NLRP5, PALM2AKAP2, RNASEH2C, TBX20, CAST, CDYL, SPATA22, NR5A2, TMEM178B, KCNMA1, COL10A1, FBXO7, L3MBTL3, ST7, APH1B, TBC1D21, SNX15, TTC8, NKAIN2, C3orf70, PLCH2, PXYLP1, SLC2A5, CDH8, PLD5, NRXN1, TSPAN10, PRSS56, SCAF11, OR5M3, GATAD2A, SYT14, AKAP6, XCL1, MLLT3, RAPGEF2, OR5V1, ENAH, LRRC23, TMEM67, SEMA4F, SH3RF3, TFAP2D, PDE11A, TMEM212, MIPEP, CAMKMT, CCDC91, BARHL2, SNTB1, OOEP, ADAMTSL1, IMPA2, C14orf39, NAV3, GAS6, FLT1, RALYL, MEI4, BIN3, DDX60L, ZNF474, NREP, CADM2, LRFN5, LILRB1, RORB, PTPN5, CALM2, GRIK1, CRX, NPPC, PLCXD1, CACNA1D, MAP3K7, BPTF, OLFM3, SEMA3E, B4GALNT2, RYK, C2CD5, DSCAML1, AFG3L2, LRIT2, TRAM1, CLSTN2, PGBD1, TCERG1L, NDUFB1, GNGT2, SCN3B, PLCL1, CIITA, NTM, OR9K2, PCDH7, MEI1, FNDC3B, TRHDE, CDHR1, PTPRD, TCP11L2, MEX3B, TAC1, CLNK, INSR, RASGEF1B, GPD2, NLRP8, RIMKLB, BICC1, NUP35, MED13L, PNPT1, H2BN1, MAD2L1, RBFOX1, POLR2K, ABCA1, ULK4, DNAH9, MAP1LC3B, PDE6G, PAX3, DPP6, OLAH, COX10, IL3RA, ABHD5, RDH5, EFEMP1, MGMT, IFT54, NOG, PPM1E, FRMD4B, MSRA, PCDH1, RALY, FBRSL1, KATNIP, HS3ST4, DENND1A, CTBP2, PDGFB, NFIA, HYDIN, ARAP3, KCNAB2, STX1A, LAMA2, ZER1, CCSER2, RCBTB1, OSBPL6, RYR2, DIPK2A, MAD1L1, CHKB, BMP4, RPTOR, CD55, FRMPD2, TDRD9, CYRIA, FBXO43, NECTIN3, PINX1, HERPUD2, ST18, ZMAT4, HPSE2, GNB3, CHD7, EIF3E, SRPK2, MPPED2, TPT1, ASGR2, SORD, RBMS3, FLI1, TUBB3, ERCC4, SCAND3, ZDHHC11, SIX6, KAZALD1

Column: Data_Sheet_1.xlsx-Table_S10-Unnamed_1
Genes (863): IFIT1, SIX6, PHF19, EEPD1, STX1A, SEMA3A, ARAP3, SPTBN1, CACNA1D, RBX1, LZTS1, EBF1, ISCU, NEDD4, TRIM25, C6, SMAD3, SRPK2, MCHR2, IFRD1, COL5A1, DUSP10, RIMKLB, NLN, CPM, RBBP7, TRPC4, DYNC1I1, SLC4A4, ZNF462, SSR1, COL10A1, ENOX1, POLR2K, PTK2, YBX3, HHAT, RGS18, BNC2, BIN3, ADTRP, ARID1B, SH3RF3, TCERG1L, PDE3A, PRB4, SMCO2, RSPO4, TMEM67, NUP35, HHIP, HERC2, PNPT1, DCTN1, ZBTB7B, MAPRE2, SMAD6, RNF144A, PIAS4, SOBP, PCDHA5, SLITRK1, CCAR2, ROBO1, QSOX2, EMB, PKD1L2, PCDHA11, PROSER3, AP1B1, LACTBL1, API5, SSBP3, NEBL, DMAC1, ZFP2, CAGE1, TRHDE, CHSY1, KCNK3, C17orf67, GNGT2, ADGRG2, CTNND2, AFF1, FRY, PCBP3, CHD7, TRPM3, KCNQ5, IL22, MON1A, ARHGAP10, PRRX1, ANXA6, BPIFA2, MOS, DNAH5, TMEM135, ASIP, ZNF92, FBN1, ANK3, PIK3R1, CHRNG, IRX1, PIK3R4, PYM1, MADD, EVC, SUSD5, UBE3C, RBFOX1, CUBN, EXOC6B, CHST12, FBN3, PCDHA3, FAM76B, AP3M1, AHR, CAMKMT, FLT1, KCNMA1, RNF150, PDE6G, SNCAIP, B4GALNT2, CFAP299, TCP11L2, ZZEF1, SEMA4D, SLC6A1, DYNC2I1, AMOTL2, ST3GAL4, PURB, RTN1, PNPLA8, CNDP2, PTPRR, GABRR3, GRIA4, ZHX3, DLC1, TRHR, NR5A2, RASSF2, WNT7B, MEX3B, ELSPBP1, PCDHA8, NDUFB1, NECAB2, ADCY5, RTF2, LBH, TTC33, TBX20, GALNT15, TMEM212, METTL15, PPP1R3B, NEUROD2, NLRP8, RASGRF1, PINX1, MAEL, LILRB1, C10orf90, CADM2, SLC2A5, SPPL2A, RNLS, PKD1L1, VAV3, ADAMTS9, OR5V1, RXRA, AXIN2, PRSS56, CAPN9, MEI4, BMPR1A, GNPDA1, LAMA2, GPHB5, SUCLG2, AJAP1, BICC1, DDX3X, ZNF474, ZNF540, PCLO, KCNE3, DPF3, MPDZ, MMP16, TNIP1, OSBPL6, ZFHX3, ANKS1B, RPGRIP1, SYT17, POLR1F, ZDHHC11, XYLT1, PDE11A, KLHL1, FAM124A, FLI1, GTF2F2, BTBD17, COL11A1, PALM2AKAP2, MAP2K6, WNT10A, BMP4, PCDHA1, ANGPT1, KRTAP5-6, ST7, DIPK2A, STK35, AP5B1, KATNIP, DDX60L, GRIN2B, RPTOR, PLA2G6, HPSE2, TDRD7, ADAMTS2, PTBP1, LRRC4C, SH3BP4, SNTB1, DSCAM, GPR101, CRYGN, CABP5, KCNA4, PCDHA13, PML, CLSTN2, TNR, IFITM10, KDM5A, TBXT, HMGN5, TFAM, GNB3, GC, PTPRF, EDC3, PGBD1, VIPR2, CDCA3, SEPTIN9, ZNF281, CNTNAP5, DNAH9, FAM110C, TSC22D2, RUNX1, DEF8, CAV2, CAST, ZMAT4, PARD3, CIITA, RORA, TULP4, HSD17B12, L3MBTL3, TM2D1, SLC4A11, TUBB3, CCDC66, GNAS, GLIS1, MAGI2, SFRP4, HCN1, SEMA4F, CYRIA, RPUSD2, ZNF285, LOXL1, KCNU1, PGBD2, BMP6, ENAH, CLVS2, RGR, CABP2, NOG, NPC2, GCKR, ALDH1A2, TLL1, TMEM98, DPP6, KLF9, PPP1R14C, XKR4, TSHZ3, PLCXD3, TMEM72, NRG3, PCDH7, TBC1D3B, SGK3, ZNF397, GRIN2C, SNAP91, APOE, CCND1, GLI3, BMP2, AQP12B, SLC6A13, PTPN5, CTBP2, CREB1, C3orf70, SPI1, TPT1, KCNMB2, SLC8A1, UBE2I, OOEP, MAPK8, LVRN, VWC2, ATP6V1E2, RALY, FBN2, ASAP1, PPFIBP1, ITPRIPL2, PPM1E, FAM168A, MED13L, KDM4C, RDH5, BEND4, TJP2, ZNF891, TRPM1, CDH2, NAV3, CRMP1, PTPRO, C14orf39, RAPGEF2, UBN1, CLNK, GRIFIN, ABCA4, ERC2, BMP3, TIAM1, RBMS1, GJD2, MYO1G, HERPUD2, SMOC2, PCDHA2, GPR78, FRMPD2, FRMD4B, NFASC, HS3ST4, POLR3B, KAZALD1, THBS4, RNASEH2C, OR5M3, USP53, ADGRL3, H2BN1, NADSYN1, BBS9, CHKB, EML6, ABCA1, AFG3L2, WDR27, NFATC1, CERS4, ZNF516, CEACAM4, PLCH2, TFAP2B, TACC2, DLG2, GPD2, GPC5, BIRC6, IGSF5, ZGPAT, SEMA3E, BLOC1S3, PTCD2, POLR2A, TENT5A, TYRP1, OR2G6, ALDH7A1, USP43, SCRG1, TGFBR1, FAT3, SLC25A12, TMEM178B, CDKN2AIP, NKX2-2, TSPAN10, GTSF1L, IGF1R, COL6A1, PLVAP, SLC45A4, IPPK, NT5DC1, GLG1, KSR2, SHISA3, FRAS1, DRD1, BAALC, RCBTB1, SLC16A1, SDC2, MMP2, DNAJC5B, DDX5, SAMD5, RD3L, CD47, MYO1D, ASNS, FMO2, MGAT4C, CHD4, IFNGR2, NMUR1, GATA4, RYK, NREP, FBXO7, MRPL11, RORB, NRIP1, SCAF11, BARHL2, PTPRD, ABHD5, ZMAT3, ABHD6, IRAK1BP1, PLPPR5, NFIX, MCF2L2, DOCK4, SGF29, NOD1, PLCH1, NTM, KATNAL1, SLC24A2, TM6SF2, MFF, ZBTB4, OLFM3, CDH8, CNGB3, NIN, CREB3L2, CLU, MGMT, TAC1, PEAK1, INSR, ALKAL2, EPHB2, ERGIC1, POU6F2, CHST1, DCN, TMEM266, FAR2, DTWD2, NRXN1, STEAP3, MAMLD1, CWC27, LATS2, MAD2L1, QKI, DLGAP2, PAX3, GALNT17, PDGFRA, IGSF9B, LIPA, SLC39A8, MAP3K7, OSTM1, BCAS3, MAPT, GRM7, EXD2, RBMS3, PCDHA12, PDXK, TFAP2D, SCN3B, ZNF536, CAPZA2, TRUB1, ZNF571, CPZ, SLC35D1, GRM3, TKTL1, NFIA, FXYD2, PTCHD1, LRRC23, LRIT2, NPLOC4, PCDHA6, KIAA1328, SLC30A10, AGRN, PHACTR3, SUPT4H1, TUSC3, GRIK1, PCDHA10, C2CD5, RIMBP2, MVB12B, ZNF664, DTNBP1, LMO7, TCF7L2, GRAP2, CNTN5, RRP1B, KLF12, ALMS1, CDKN3, PYGO1, HAT1, TPRA1, EGR3, ASGR2, IFT54, ARL6IP6, RBM19, THRB, DACT2, PDGFB, PRICKLE2, PTPRN2, AUTS2, LRPPRC, ENTPD6, ARHGAP32, UBE2R2, LMTK2, FGF5, PCDH9, MACIR, CNTNAP4, PXYLP1, TBL1X, TBC1D21, PZP, KLHDC8A, ECEL1, FHIT, ARHGAP22, SCN2A, FBRSL1, GCC1, HIVEP3, BMPER, MICU1, COL4A3, PCDH1, ZC3H11B, OLA1, IGF1, ADAMTS8, ST8SIA1, EGFR, MFAP5, TDRD9, THSD7A, AKAP13, NECTIN3, ULK4, ADAMTSL1, POT1, IGSF11, GRAMD2B, ALDH3A1, AGMO, SYN3, SYT14, ESRRG, TOP6BL, PCDHAC1, PPARGC1A, DAGLA, TRAM1, FST, RALYL, PDHA1, RYR2, CHDH, ANO3, KHDRBS2, CLEC10A, GPR142, PSMF1, PCCA, MTMR3, KIF14, AKAP6, ASPA, SYT4, ZSCAN12, SPATA22, ZBTB16, TAFA4, EFEMP1, SGCZ, MPPE1, SURF6, LRMDA, SLC35F6, ZER1, DPEP3, ANKFN1, GNPDA2, RGS3, COX10, ANTXR2, GLOD5, CARMIL2, LRRC38, SV2B, TENM2, TOR1AIP1, PRTN3, SFRP1, BACH1, ZNF385B, CMC1, SORD, UTRN, FAM13A, GRIN2A, SSR3, KIF3A, ERG, PCDHA7, IRX5, PIP4K2A, LDB3, ZSWIM6, CDYL, NYAP2, SCN11A, BOD1, VSX1, SPSB2, GINM1, AOAH, DGKA, DNAJC13, C1GALT1, CD55, MTHFD1L, SUMF1, CASS4, MAD1L1, DSCAML1, TMEM68, LRFN5, NLRP5, NKAIN2, SGSM1, RNF135, MED1, VGLL2, SMG1, ZEB2, CTNNB1, POLR2M, EIF3E, THSD7B, WWOX, GLIS3, ANKRD11, TCF4, ST18, ABCA13, CDRT15, RRAS2, SPPL3, JCAD, MIPEP, STX8, PEX14, OTX2, CDHR1, ZKSCAN1, JAKMIP3, NBEA, CCDC88C, MAML2, CPSF2, VAV2, SH3YL1, CTNNA2, SEC23B, BDKRB2, ITPR2, PLCL1, MTAP, MAGI1, RFWD3, SPATA19, ORMDL2, ALKAL1, BLNK, RASGEF1B, ERCC4, DENND1A, DLK1, RPS6KA2, CALM2, ITPKB, AFF3, FMNL2, MARK4, CRIPT, SLC14A2, MEI1, TNPO3, MROH9, SRSF11, CALN1, PARP8, KIRREL1, MLLT3, PCDHA4, PRRX2, RSL1D1, PHRF1, GPC6, MYO5B, ERI1, CDH13, TMEM229B, DENND3, RGMA, ARID2, GTPBP3, NRG1, LHX3, SHH, SHISA6, NPPC, TRIM42, ASCC2, TMEM119, KPNA2, RFLNA, VAX2, KCNAB2, ROS1, MAP1LC3B, ADRA2C, SNX15, FNDC3B, CDK12, CRX, MFSD2A, BNIP3, NUDCD1, CCDC91, FCRL5, DNAJB12, AP1M1, CIART, GPR35, ZNF608, FOXP1, VPS13B, ADD3, SLC24A3, OR9K2, CAV1, RERE, OPRK1, COBL, PLAG1, ANKLE2, C11orf65, C8orf44-SGK3, GMPR2, FBXO43, LCORL, METAP1D, PCDHA9, PLD5, APH1B, IMPA2, DOCK3, ARMS2, FYB1, GAS6, DOCK9, HAPSTR2, B3GALT5, CAMK2N1, TTC8, CCSER2, SMPDL3B, NCOA2, NDFIP1, PPP4R2, BMP7, BPTF, ANAPC10, RCE1, CHD6, DYSF, YIPF5, OLAH, FAM9B, FERD3L, HS6ST3, ADAMTS20, TMEM106B, GALNT8, DHX15, ZBTB38, SCML4, SACK1F, SIX3, GRAMD1B, ANKRD10, PAG1, MPPED2, CACNA2D3

Column: Data_Sheet_1.xlsx-Table_S11-Unnamed_1
Genes (18): CAMK2N1, SORD, CHST1, MSRA, DCN, NUP35, APOE, RALYL, CHST12, WDR27, CTNND2, GRAP2, ABCA13, ISCU, TRUB1, RPGRIP1, PCDHA9, FST

Column: Data_Sheet_1.xlsx-Table_S11-Unnamed_2
Genes (81): BMP4, RDH5, FST, GALNT15, SLC6A1, PHF19, JAKMIP3, LRIT2, PLCXD3, PRSS56, CTNNB1, KCNMA1, SMAD3, TYRP1, SGSM1, PTPRR, NOG, USP53, SFRP4, SFRP1, ASCC2, FRMPD2, GABRR3, DYNC2I1, ADAMTS8, NRG1, KCNA4, PLA2G6, FYB1, ZER1, FBXO7, BTBD17, CPM, CAV1, VSX1, LIPA, GRM3, CHD7, SUSD5, TBX20, GRAMD1B, ALMS1, TACC2, DDX5, COL10A1, IGSF11, GALNT17, RGS3, RCBTB1, CPZ, DACT2, GPC5, FAM13A, NKX2-2, ADAMTS2, PDE3A, WNT7B, DRD1, LOXL1, ECEL1, CDHR1, PRICKLE2, SDC2, BEND4, DCTN1, BMP2, TMEM98, CALN1, ALKAL2, TENT5A, JCAD, BAALC, CACNA1D, L3MBTL3, SCN3B, KATNAL1, MAPRE2, DSCAM, IFRD1, TNR, COL4A3
